Paper: PMC9531485
Gene lists read by software from the paper's tables and supplementary files (Rummagene). Names were converted to human gene symbols, whatever the organism studied; row order is not kept.

Column: 12885_2022_Article_10126.nxml--Symbol
Caption: to ensure the key metabolism-related genes involved in the CRC development, which comprises CPT2, ACOX**1**  The PPI network of top ten hub genesGSE21510CPT2ACOX1EHHADHHMGCS2ENPP1ECI2ACSL6SLC25A20DGAT2PCK1
Genes (10): EHHADH, ECI2, HMGCS2, SLC25A20, ACOX1, PCK1, CPT2, ACSL6, ENPP1, DGAT2
